Paper: PMC4915131
Source: Rummagene, which extracts columns of genes from supplementary tables. Genes are given as human symbols even where the study used another organism, and not in the table's order.

Column: ncomms11971-s2.xlsx-Sheet1-Unnamed_3
Caption: Supplementary Data 1Gene expression analysis of isogenic PIK3CA WT and mutant only cells
Genes (684): AAAS ABCB10 ABCC5 ABCF1 ABRACL ACAD9 ACAT2 ACBD3 ACBD5 ACSS2 ACTR10 ADAT1 ADIPOR2 ADK AGRN AIFM2 AK2 AKT1 ALDH1B1 ALG12 AMFR AMPD3 AMY2A AP1AR AP2B1 AP4B1 AP5S1 APAF1 APOL6 APPL1 ARAP1 ARF3 ARF5 ARFGEF1 ARFRP1 ARHGAP29 ARHGEF12 ARIH2 ARL8A ARL8B ARNT ARPC1B ARPC4 ASPH ASXL2 ATG12 ATG13 ATG5 ATP5F1A ATP5F1E ATP5MG ATP5MJ ATP5MK ATP6AP1 ATP6V1H AUH BAG3 BAIAP2 BAZ1B BBX BDH1 BET1L BIRC5 BOD1 BOLA1 BTBD7 BYSL C19orf33 C1QTNF6 C1orf35 C1orf52 CA6 CABIN1 CANX CAPNS1 CAPZA2 CARM1 CASC3 CBR4 CBX3 CBX5 CBX6 CCAR1 CCAR2 CCDC167 CCDC22 CCDC34 CCND1 CCNL2 CCNY CCT7 CDC23 CDC34 CDC42 CDC42BPB CDC42SE1 CDC45 CDCA7 CDIN1 CEBPZ CENATAC CEP43 CERS5 CFAP20 CGGBP1 CHCHD5 CHD3 CHTF18 CHUK CIAO3 CIAPIN1 CIRBP CLASRP CLDND1 CLN8 CLPTM1 CLTA CLU CMPK1 CMTR1 CNOT10 COMMD1 COMTD1 COPE COPG1 COPZ1 CORO1C CPT1A CPT1B CREB1 CSNK1A1 CSTF2 CTBP1 CTNNB1 CTNNBL1 CTNND1 CTTN CXADR CXXC5 CYB561D2 CYCS CYSTM1 DARS1 DAZAP2 DBR1 DCPS DDIT4 DDX11 DDX18 DDX46 DESI1 DGAT2 DHODH DHRS4 DHX40 DLD DMAC1 DNAJC10 DNAJC2 DNAJC7 DNM2 DOCK9 DPCD DPP9 DSE DTX4 DUSP1 DUSP6 DYNLT1 E2F4 ECT2 EDRF1 EIF3L EIF4A2 EIF4G2 ELF3 ELP2 ELP3 EMC9 EML2 EMP1 ENO1 EOLA1 EPS8 ERCC3 EREG ERF ERG28 ESCO1 ESD ESRRA EVPL F12 F2RL1 FAIM FAM114A2 FAM120B FAM32A FASN FBL FBXO21 FBXO28 FBXO31 FBXO7 FBXW2 FEM1A FH FHL3 FKBP5 FN3KRP FOXJ3 FOXP4 FSCN1 FSTL3 G2E3 G3BP2 GAK GALNS GALNT2 GAPDH GAR1 GCLM GGA1 GGA3 GGNBP2 GID8 GJB2 GLE1 GLG1 GLRX2 GMNN GNAS GNB1 GNS GOPC GPANK1 GPR108 GPR180 GPT2 GSK3A GSK3B GSN GTF2A1 GTF2F1 GTPBP2 GTPBP6 GYS1 H2AX H3-3B HCFC1 HDHD2 HIF3A HIGD1A HILPDA HIP1R HIRA HMGCR HMMR HMOX1 HNRNPAB HOXA3 HOXB6 HOXB8 HSD17B7 HSP90AA1 HSPBP1 HSPD1 ID2 IDH2 IDS IFNGR2 IGF2BP2 IKBKB IL17RC IL6ST INPP4B IP6K1 IRF2 IRF7 ITFG1 ITGA3 ITM2B JAG2 JAGN1 JUP KDM6A KDSR KIF4A KLF6 KLHL12 KLHL7 KMT2E KRT19 LACTB2 LAMB2 LAMTOR2 LBR LGALSL LIF LIG1 LIMA1 LIN37 LIN7C LLGL2 LMO4 LPAR2 LRBA LRRC8D LSM5 LSS MAL2 MALSU1 MAN2B1 MAP1LC3B MAP4K5 MAPKAP1 MAPKAPK3 MARCHF6 MARF1 MARK3 MAT2A MATR3 MCCC2 MCL1 MCM6 MFN2 MICB MIS18BP1 MKLN1 MMP9 MOB4 MORC4 MORF4L1 MOV10 MPC1 MPG MPZL2 MRPL30 MRPL33 MRPL35 MRPL41 MRPL45 MRPL57 MRPS21 MRPS30 MRPS7 MSRA MT1F MTA3 MTAP MTIF2 MTMR6 MTX2 MXI1 MYCBP MYH14 MYO1B MYO1C NAP1L1 NARS1 NCOA3 NCOA4 NCOA6 NDC80 NDRG3 NDUFAF4 NDUFS2 NEK2 NEK6 NEK7 NELFA NELFB NFIC NFIX NFKB1 NFKBIL1 NHERF1 NIPSNAP2 NKAP NME2 NOB1 NOD2 NONO NOP58 NR2C2AP NSDHL NUCKS1 NUCLEOLIN NUDC NUDT14 NUDT4B NUGGC NUP160 NUP188 OGT ORC1 ORC4 OSBP2 OTOP2 PAN3 PANK2 PANK3 PCBP2 PCGF1 PCK2 PCNP PCYT2 PDIA4 PDIA6 PDLIM5 PDS5B PDXP PERP PEX11B PHF12 PHF6 PHGDH PI4K2A PIK3C3 PINX1 PIP5K1C PKM PLCB3 PLP2 PLS3 PLSCR1 PMPCB PNISR PNPLA2 PNPLA4 POLDIP2 POLR2D POP5 PPAN PPP2R3B PPP3CA PPP4R2 PRDM4 PRDX1 PRDX3 PRKAR1A PRKAR2B PRNP PROCR PRP4K PRPF4 PRSS16 PSMA4 PSMB10 PSMD1 PSMD12 PSMD14 PSME4 PTBP2 PTPRA PYGO2 RAB10 RAB20 RAB29 RAB2A RAB35 RAB3IL1 RAB5B RAB6A RABEP1 RAD9A RALBP1 RALGDS RBM14 RBMX RCBTB1 RCC2 RCL1 RCOR3 RDX RGL2 RGP1 RGS19 RHOA RHOB RHPN2 RIDA RIN1 RIOK3 RNF126 RNF14 RNMT RO60 ROCK2 RPL17 RPL18 RPL28 RPL30 RPL32 RPL36 RPL4 RPL5 RPL8 RPLP1 RPLP2 RPS15A RPS24 RPS3 RPSA RPUSD2 RRAGA RRAS RRBP1 RRN3 RRP12 RSBN1L RTEL1 RTN4 RYK SACK1D SAFB2 SAMD1 SAR1A SAR1B SBNO2 SELENON SELENOS SENP7 SEZ6L2 SF1 SFXN1 SFXN4 SGSM3 SHC1 SIX5 SLC1A3 SLC25A13 SLC25A17 SLC25A3 SLC25A40 SLC26A6 SLC27A4 SLC2A4RG SLC37A3 SLC37A4 SLC39A8 SLC44A2 SLC4A2 SLC5A6 SLC7A1 SLC7A6 SLC9A3 SLU7 SMARCA4 SMTN SNAP29 SNX11 SNX5 SNX6 SOX4 SP3 SPCS3 SPINT2 SPNS1 SPOUT1 SPPL2B SPR SPTBN1 SPTLC1 SPTSSB SQSTM1 SRPRB SRSF4 STRN3 STX7 STXBP2 SUCLG2 SUPT4H1 SUPV3L1 SYAP1 SYNC SYNCRIP TAB1 TAF15 TAF1B TASOR TBC1D14 TCF12 TCIRG1 TCP1 TCTN3 TERF2IP THOC7 THYN1 TIMM10B TIMM13 TM9SF3 TMBIM6 TMC2 TMED2 TMEM123 TMEM181 TMEM208 TMEM259 TMEM50B TMEM59 TMEM9B TNFRSF25 TNPO1 TOM1L2 TOMM70 TOX4 TPM3 TPT1 TRAF3IP2 TRAF4 TRAFD1 TRIOBP TRIT1 TRMT2A TRNAU1AP TRNT1 TSC2 TSC22D4 TSKU TTC8 TTK TUBA1B TUT7 TXNRD1 U2AF1L4 UBAC1 UBE2D1 UBE2D3 UBE2E2 UBE2F UBE2L6 UBE2N UBE4B UBQLN1 UBQLN4 UBR2 UBR7 UBXN8 UCHL3 UCK1 UGDH UMPS USP8 UTP6 VAPA VASP VDR VEZF1 VMP1 VTA1 VTI1B WBP1L WBP2 WIPI2 WSB1 WTAP XBP1 YIPF3 YME1L1 YTHDF1 ZBTB14 ZBTB34 ZBTB4 ZC3H15 ZDHHC13 ZDHHC2 ZDHHC6 ZDHHC8 ZER1 ZFPM1 ZFR ZFTRAF1 ZFYVE27 ZIC2 ZMAT2 ZNF185 ZNF335 ZNF503 ZNF584 ZNF609 ZNF623 ZW10 ZWINT
